Source: Rummagene, which extracts columns of genes from supplementary tables. Genes are given as human symbols even where the study used another organism, and not in the table's order.

Genes (2210): AANAT AASS ABAT ABCA1 ABCA5 ABCC5 ABCC8 ABCC9 ABCD3 ABCG4 ABHD3 ABI2 ABLIM1 ABLIM3 ABR ABTB2 ACACB ACAP2 ACSL1 ACSL3 ACSS2 ACTN1 ACVR1 ADAM19 ADAM23 ADAM8 ADAM9 ADAMTS1 ADAMTS15 ADAMTS16 ADAMTS18 ADAMTS2 ADAMTS8 ADAMTS9 ADAMTSL1 ADAMTSL3 ADAP1 ADAR ADARB2 ADCY1 ADCY2 ADCY8 ADCY9 ADD3 ADGRL2 ADH1A ADNP ADNP2 ADORA1 ADRA1B ADRA1D ADRB1 AFG1L AGAP3 AGL AGPAT4 AGR3 AGRN AGXT2 AHCTF1 AHNAK AICDA AIFM3 AIPL1 AJM1 AK5 AK7 AK9 AKAP12 AKAP13 AKNA AKR1B1 AKT1S1 ALDH1L2 ALDOA ALG9 ALS2 AMBRA1 AMH AMMECR1 AMPD2 AMPD3 ANAPC1 ANAPC16 ANAPC5 ANGPT1 ANGPTL4 ANGPTL5 ANK1 ANK2 ANK3 ANKFN1 ANKIB1 ANKLE1 ANKRD13B ANKRD28 ANKRD34C ANKRD50 ANKRD65 ANKRD66 ANKS1A ANKS4B ANO1 ANO10 ANO3 ANO5 ANO8 ANOS1 ANTXR2 AOX1 AP3B2 APBA1 APLP2 APOC1 APOOL APPL1 AQP4 ARFGEF3 ARFRP1 ARHGAP12 ARHGAP17 ARHGAP21 ARHGAP22 ARHGAP24 ARHGAP26 ARHGAP39 ARHGAP40 ARHGAP44 ARHGAP45 ARHGAP6 ARHGDIB ARHGEF10 ARHGEF10L ARHGEF11 ARHGEF17 ARHGEF19 ARHGEF2 ARHGEF25 ARHGEF3 ARHGEF6 ARHGEF7 ARHGEF9 ARID2 ARL9 ARMC3 ARPP21 ARRB1 ARRDC2 ARRDC3 ARSB ARSD ASAP1 ASAP2 ASB3 ASB5 ASMT ASTN2 ATAD2 ATAD2B ATCAY ATF7 ATL1 ATL3 ATOH1 ATP11A ATP11C ATP1B4 ATP2A2 ATP2B2 ATP2B3 ATP5ME ATP5MK ATP6V0E2 ATP6V1A ATP6V1E1 ATP7A ATP8A1 ATP8A2 ATP8B2 AUTS2 AXL B3GALT2 B3GAT2 B3GLCT B3GNT7 B4GALNT1 B4GALNT4 BAALC BACH2 BAG3 BAG4 BAG5 BAHCC1 BAIAP3 BARHL1 BAZ1A BAZ2B BBS1 BCAR1 BCL11A BCL11B BCL2L14 BCL6 BCLAF3 BCO1 BEAN1 BEND2 BEND3 BEST1 BFAR BFSP1 BHLHE22 BICD1 BICD2 BICRA BLNK BMP1 BMPR1B BMPR2 BPI BPNT1 BPTF BRD2 BRINP3 BRPF3 BRWD1 BRWD3 BTAF1 BTBD10 BTBD17 BTBD2 BTBD7 BTBD8 BTG1 BTG2 BTN1A1 BUB1 C11orf96 C14orf119 C1QTNF4 C20orf96 C2CD2L C3orf52 C4A C6 C7 CA10 CA8 CACHD1 CACNA1A CACNA1B CACNA1F CACNA1H CACNA1I CACNA2D1 CACNA2D2 CACNA2D3 CACNA2D4 CACNB2 CACNB4 CACNG1 CACNG3 CACNG5 CAD CADM1 CADPS CADPS2 CALB1 CALB2 CALCR CALD1 CALN1 CALR CALU CAMK2A CAMK2B CAMK4 CAMSAP2 CAMTA1 CAPN1 CAPN15 CAPN9 CAPNS1 CARD11 CARTPT CASKIN1 CASKIN2 CASQ2 CAST CBARP CBFA2T2 CBLB CBLN2 CBLN4 CC2D2A CCDC120 CCDC13 CCDC136 CCDC180 CCDC32 CCDC33 CCDC6 CCDC63 CCDC88A CCDC88C CCDC9 CCDC92 CCDC93 CCL11 CCL21 CCL4 CCL8 CCN2 CCNB2 CCNG1 CCNT1 CCNT2 CCP110 CCPG1 CCR6 CD151 CD274 CD276 CD302 CD36 CD40 CD48 CD63 CD83 CD99L2 CDC14A CDC42EP1 CDC42EP3 CDC50A CDCA4 CDH10 CDH12 CDH13 CDH18 CDH2 CDH4 CDH5 CDH6 CDH7 CDK10 CDK18 CDKL2 CDKL5 CDKN1B CDKN1C CEBPB CEBPD CECR2 CEL CELSR2 CEMIP CENPE CENPF CENPT CEP112 CEP170 CEP250 CEP55 CEP78 CEPT1 CERKL CERS6 CFAP100 CFAP210 CFAP43 CFAP45 CFAP46 CFAP57 CFAP69 CFAP70 CFAP99 CFI CFLAR CGNL1 CHD4 CHD7 CHGB CHN2 CHORDC1 CHRDL2 CHRM4 CHRNG CHST6 CHSY3 CIITA CIMIP5 CIT CKAP2L CLASP1 CLASRP CLCN5 CLDN11 CLDN20 CLDN22 CLEC11A CLEC3B CLIC4 CLIP1 CLK4 CLMN CLMP CLSTN2 CLU CMKLR2 CMTM8 CNDP2 CNGB1 CNN2 CNNM4 CNTN3 CNTN4 CNTNAP4 CNTNAP5 COA8 COBLL1 COCH COL10A1 COL12A1 COL14A1 COL15A1 COL1A1 COL23A1 COL24A1 COL6A2 COLQ COPZ1 CORIN CORO1A CORO2B COX7A2 COXFA4L3 CP CPB1 CPD CPEB2 CPLX1 CPLX3 CPN1 CPNE2 CPNE4 CPNE5 CPNE8 CPNE9 CPOX CPSF1 CPSF6 CPT1A CPXM2 CRABP1 CRACDL CRAT CRB1 CREB5 CREBBP CREBZF CRLF1 CROCC CRTC2 CRYBA1 CSGALNACT2 CSMD3 CSPG5 CSPP1 CSRNP1 CSRNP3 CTBP2 CTCF CTDSP1 CTH CTNNB1 CTNND2 CTRB1 CTRL CTSH CTSK CTSL CTSS CTTNBP2 CTXN2 CUL9 CXXC5 CYB561 CYP1B1 CYP27A1 CYP27C1 CYP2J2 CYP4V2 CYP8B1 CYRIA CYRIB CYTH1 CYTH2 CYTH4 DAB1 DAB2 DAB2IP DACH1 DACH2 DAPK1 DAPK3 DBF4 DBI DCBLD1 DCDC2 DCLK1 DCN DCX DDAH2 DDR1 DDX41 DDX6 DENND1B DEPDC5 DEPTOR DESI2 DGAT2 DGCR2 DGKA DGKH DGKI DGLUCY DHRS11 DHRS13 DHX32 DHX9 DIP2C DISP3 DKK3 DLC1 DLG5 DLK1 DLK2 DLL4 DMGDH DMTN DMXL2 DNAAF9 DNAJA2 DNAJB12 DNAJB5 DNASE2 DNER DNM1 DNM3 DNMT1 DNMT3A DNMT3B DNTTIP1 DOCK2 DOCK3 DOCK9 DOK1 DOT1L DPP10 DPP6 DPYSL5 DRAXIN DRC11 DRD4 DSCAM DSCAML1 DSE DSP DST DTNBP1 DUSP1 DUSP10 DUSP14 DUSP5 DUSP6 DUSP8 DUT DYNC1I2 DYNLT2B DZANK1 E2F2 ECD ECE2 ECHDC2 ECM1 ECM2 ECT2 ECT2L EDEM1 EDF1 EDIL3 EDN3 EDNRB EEF1A2 EEIG2 EFCC1 EFHC1 EFNA3 EFNB1 EFNB2 EFS EHD1 EIF4G3 EIF5A ELAVL3 ELF4 ELFN1 ELFN2 ELL ELMO1 ELMO2 ELMOD1 ELOVL2 ELP1 EMID1 EML5 EMX2 EN1 ENKD1 ENOX1 ENOX2 ENTPD1 ENTPD2 ENTREP1 ENTREP3 EP300 EPAS1 EPB41 EPB41L3 EPC1 EPHA2 EPHA3 EPHA4 EPHA6 EPHA7 EPHA8 EPHB4 EPHX1 EPN3 EPS15 EPS8 EPS8L1 ERC1 ERC2 ERCC6 ERICH3 ERICH6 ESPN ETS1 ETS2 ETV1 EVL EXOC3L2 EXOSC10 EZR F10 F2RL2 F3 F5 F8A1 FABP4 FABP7 FAIM2 FAM120A FAM124B FAM131A FAM131C FAM135A FAM167A FAM169A FAM184A FAM184B FAM193B FAM43A FAM43B FANCB FANCD2 FANCM FAR1 FAT1 FAT4 FAXDC2 FBXL6 FBXO21 FBXO32 FBXO33 FBXO42 FCHSD2 FDFT1 FERD3L FGD1 FGD3 FGD4 FGD6 FGF14 FGF8 FGFBP1 FGFRL1 FGL2 FHDC1 FHIP2A FHL3 FHOD3 FKBP1A FKBP1B FKBP7 FKBP9 FLRT2 FLVCR2 FMNL1 FMO5 FN1 FNBP1 FNBP1L FNBP4 FNDC3A FNDC7 FOXL1 FOXP2 FOXP3 FOXP4 FREM1 FREM2 FRMD4B FRMPD1 FRMPD3 FRS2 FRY FRYL FSCN1 FSTL1 FSTL5 FUCA2 FUNDC1 FURIN FXYD6 FYB1 FZD3 G2E3 GAB1 GABPA GABRA1 GABRA2 GABRA4 GABRA5 GABRA6 GABRB1 GABRB2 GABRB3 GABRG2 GABRG3 GABRP GABRR2 GAD1 GAD2 GADD45B GADD45G GALNS GALNT13 GALNT14 GALNT18 GALNTL6 GALR1 GANAB GAS2 GBP1 GCFC2 GDA GDF10 GDPD5 GEM GEMIN8 GEN1 GFRA1 GFRA2 GFRA4 GGH GGT7 GHR GHRH GIMAP4 GIMAP5 GIMAP7 GIMAP8 GIPR GIT2 GLA GLCCI1 GLCE GLG1 GLIPR1L1 GLIPR2 GLIS1 GLIS2 GLRA2 GLUD1 GMIP GMPR2 GNA13 GNAI2 GOLGA7B GOLGB1 GON4L GOT1 GPA33 GPATCH8 GPC5 GPC6 GPI GPR12 GPR135 GPR148 GPR149 GPR153 GPR155 GPR18 GPR22 GPR26 GPR37L1 GPR45 GPR75 GPR88 GPRC5B GPRIN2 GPRIN3 GPS2 GPSM2 GRAMD1B GRAMD4 GRAP GRB10 GRB7 GREM2 GRHPR GRIA1 GRIA2 GRIA3 GRIK2 GRIK3 GRIK5 GRIN1 GRIN2B GRINA GRM1 GRM4 GRM8 GSN GSTA3 GSTM3 GSTT1 GSX2 GTF2IRD1 GTF3C2 GTF3C4 GTPBP2 GUCY1A2 H2AZ1 HAO2 HAPLN1 HBEGF HCFC1 HCN1 HCN4 HDAC4 HDAC5 HDAC7 HDHD5 HEBP1 HEBP2 HECTD2 HECW1 HECW2 HELB HELQ HELZ2 HEPACAM HEPHL1 HERC1 HES6 HFE HHIP HINT1 HK2 HMCN1 HMGA2 HMGB2 HMGCS1 HMGN4 HMGXB4 HNRNPA0 HNRNPA1 HNRNPK HNRNPL HNRNPM HNRNPU HNRNPUL1 HOMER1 HPCAL1 HPS3 HPS5 HRH3 HS2ST1 HS3ST2 HS3ST4 HSD3B7 HSPA12A HSPA13 HSPA4 HSPB1 HSPB7 HTATIP2 HTN1 HTR1B HTR1F HTR2A HTR7 HYAL1 HYAL2 HYAL4 HYCC2 IER2 IFI27 IFIH1 IFIT1 IFT74 IGDCC3 IGFBP1 IGFBP3 IGFBP5 IGFLR1 IGHMBP2 IGSF8 IGSF9B IKZF2 IL12A IL13RA2 IL16 IL17D IL17RD IL17REL IL1R1 IL1RAP IL2RB IL2RG IL4R ILDR2 ILKAP IMPG2 INA INAFM2 INHBB INO80 INO80B INPP4A INPP4B INPP5B INPP5D INS INSM2 INSYN2A INSYN2B INTS2 INTS4 INTS6 INTS8 IPCEF1 IPO13 IQCK IQGAP1 IQGAP3 IQSEC1 IQUB IRAG1 IRF1 ITGA1 ITGA3 ITGA6 ITGA8 ITGA9 ITGAE ITGAX ITGB2 ITGB5 ITGB6 ITIH6 ITM2C ITPKA ITPR1 ITPRID1 ITSN2 JAG2 JAK2 JAM2 JAM3 JAZF1 JMJD1C JOSD2 JPH2 JUN KALRN KANSL1 KANSL2 KCNA2 KCNA3 KCNA5 KCNAB2 KCNB1 KCNC4 KCND1 KCND2 KCNG1 KCNG2 KCNG4 KCNH4 KCNH5 KCNH7 KCNH8 KCNIP4 KCNJ10 KCNJ12 KCNJ13 KCNJ3 KCNJ5 KCNJ9 KCNK13 KCNK2 KCNK3 KCNMA1 KCNN2 KCNQ5 KCNT1 KCTD1 KCTD12 KCTD16 KDM1A KDM2A KDM4A KDM6A KDM6B KHDRBS1 KHDRBS3 KIAA0232 KIAA0513 KIAA1328 KIAA2012 KIF13B KIF14 KIF20A KIF20B KIF26B KIF3C KIF5A KIF5C KIF6 KIF9 KIFAP3 KIFC3 KIRREL1 KITLG KLF12 KLF13 KLF2 KLF5 KLHDC7A KLHDC8B KLHL24 KLHL29 KLHL30 KMT2A KMT2B KNL1 KRTCAP3 KSR1 KSR2 L3MBTL1 L3MBTL3 LACTB LAMA1 LAMA2 LAMA3 LAMA4 LAMA5 LAMB1 LAMC3 LANCL2 LAPTM4A LARP4 LARP6 LBH LBR LCA5 LCAT LCOR LCORL LDB2 LEPR LGI3 LGMN LHFPL3 LHFPL4 LHX8 LIMCH1 LIMK1 LIN7C LINGO1 LINGO2 LIPG LMAN2L LMNA LMNB2 LMTK1 LNPEP LNX1 LOXL1 LOXL3 LPIN2 LPL LRAT LRCH2 LRFN2 LRFN4 LRIG2 LRP11 LRP1B LRP4 LRP8 LRRC10B LRRC51 LRRC53 LRRC73 LRRC74B LRRC75A LRRFIP2 LRRN1 LRRN2 LRRTM4 LSAMP LSM7 LTA4H LUC7L3 LUM LY75 MACROD2 MAG MAGI1 MAGI2 MAGI3 MAL MALT1 MAML2 MAML3 MAN1A1 MAN1C1 MAN2A1 MAP2 MAP2K1 MAP3K14 MAP3K2 MAP3K20 MAP3K8 MAP4 MAP4K5 MAP6 MAP7 MAP7D2 MAPK13 MAPK9 MAPKAPK3 MAPT MARCO MARF1 MASP1 MAST1 MAZ MB21D2 MBNL1 MCF2L MCL1 MCM3AP MCM6 MCTP1 MDC1 MDGA1 MDGA2 MECOM MED13L MED14 MEF2A MEF2C MEF2D MEIS1 MEIS2 MEST MET METTL15 METTL21C MGA MGAT4C MGAT5B MICAL2 MICALL2 MICU3 MINK1 MKI67 MKNK2 MKX MLIP MLLT10 MMD MMEL1 MMP14 MMP16 MMP17 MMP2 MMP24 MN1 MOG MORC3 MPDZ MPP3 MPP4 MPPED1 MRAS MRPS6 MSH6 MSMP MSRA MTF2 MTHFD2 MTMR11 MTMR7 MTUS2 MVB12B MXD4 MXRA7 MXRA8 MYBL2 MYCBP MYCN MYLK4 MYO10 MYO18A MYO1C MYO5A MYO9A MYO9B MYOM2 MYRIP MYT1L N4BP2 NAB1 NAGA NALCN NASP NAV2 NCAM1 NCAM2 NCAN NCK2 NCKAP1L NCOA5 NDRG4 NDST1 NDST2 NDUFS8 NECAB1 NECTIN2 NEFM NEK1 NEK2 NEK4 NEK6 NEO1 NEU1 NEURL1 NEXN NF1 NFASC NFIA NFIB NFIX NFYA NGEF NGRN NHERF2 NHS NHSL2 NID1 NIPSNAP3A NKX2-1 NKX2-4 NLGN1 NLGN4X NLRC3 NME1 NME7 NME8 NMI NMU NOL4 NOS1 NOS1AP NOTCH1 NOTCH2 NOVA1 NPAS3 NPB NPR2 NPTN NPTXR NPY1R NPY2R NR2C2 NR4A3 NRBP1 NRCAM NRG1 NRG3 NRG4 NRGN NRIP1 NRN1L NRP2 NRSN1 NRXN3 NSD1 NSG1 NSG2 NT5C1A NT5C2 NT5DC1 NT5M NTN1 NTRK2 NTS NUCB2 NUDT14 NUDT4 NUMB NUP107 NUP133 NUP188 NUP205 NWD2 NXF1 NXPH1 NXPH2 NYX OAZ2 OGT OLFM1 OLFM2 OLFM3 OLFML2B OLIG1 OPCML OPHN1 OPLAH OPRD1 OPRM1 OSBP2 OSBPL10 OSBPL3 OSGIN2 OTUD1 OTUD7A OXCT1 OXR1 OXTR P2RX7 P4HA1 P4HA2 P4HB P4HTM PACS1 PALM PALM3 PAM PANK2 PARD3 PARP12 PARVB PATJ PAXBP1 PAXIP1 PBRM1 PBX3 PCBD1 PCBP3 PCDH1 PCDH10 PCDH18 PCDH7 PCDH8 PCDH9 PCDHAC2 PCF11 PCMTD2 PCNT PCOLCE PCOLCE2 PCP4 PCSK5 PCSK6 PDE1A PDE2A PDE3B PDE4B PDE4DIP PDE5A PDE6G PDE8B PDIA3 PDIA6 PDK2 PDLIM3 PDLIM4 PDYN PDZRN3 PDZRN4 PEAK1 PELI2 PEPD PER1 PER2 PER3 PERM1 PERP PFKFB4 PFKL PGAM1 PGD PGGT1B PGM2 PHACTR3 PHC3 PHF21A PHKG1 PHLDB1 PHYHIP PICALM PIGO PIK3R3 PIK3R5 PIKFYVE PIM1 PIP5K1B PISD PITPNC1 PITPNM3 PKD1 PKDCC PKNOX1 PKNOX2 PKP4 PLA2G15 PLA2G7 PLAA PLB1 PLCB4 PLCE1 PLCG2 PLCH1 PLCH2 PLCL2 PLD1 PLD2 PLEC PLEK2 PLEKHA5 PLEKHG1 PLEKHG4B PLEKHG5 PLEKHG7 PLEKHO1 PLIN2 PLK2 PLK3 PLOD1 PLPP3 PLPPR4 PLPPR5 PLTP PLVAP PLXNA1 PLXNA2 PLXNB1 PLXNB2 PLXNC1 PLXND1 PMCH PMPCB PNISR PNN PNOC PNP PNPLA8 PODXL2 POLE POLR1A POLR2F POLR3GL POMT2 POR PORCN POU4F2 PPARG PPARGC1A PPARGC1B PPEF2 PPFIA2 PPIL6 PPM1D PPM1E PPME1 PPP1R13B PPP1R14A PPP1R14B PPP1R15B PPP1R1B PPP1R3A PPP2R3B PPP3CA PPP3CC PPP6R3 PPT1 PRDM15 PRDM16 PRDM8 PRDX1 PRDX6 PRICKLE2 PRIM1 PRKAG2 PRKAR2B PRKCA PRKCB PRKCD PRKCE PRKCH PRKD1 PRKD2 PRKG1 PRLH PRODH PROX1 PRP4K PRPF39 PRR14L PRR5L PRRT4 PRSS12 PRSS3 PRSS35 PRUNE1 PSAP PSD3 PTCHD1 PTEN PTF1A PTGFRN PTGS2 PTH2R PTK6 PTK7 PTP4A3 PTPN11 PTPN18 PTPN3 PTPN5 PTPN6 PTPRA PTPRD PTPRE PTPRG PTPRM PTPRN PTPRN2 PTPRO PTPRQ PTPRR PTPRT PTPRZ1 PXDN PYGB PYGM PYROXD2 QPCT QRFPR QRICH2 R3HCC1 R3HDM1 RAB23 RAB26 RAB27B RAB28 RAB36 RAB37 RAB3B RAB3C RAB5A RABGAP1L RABL6 RAD21 RAF1 RAI1 RAI14 RALA RALYL RANBP2 RANGAP1 RAP1GAP RAP1GAP2 RAP1GDS1 RAPGEF4 RAPGEF6 RAPGEFL1 RASA1 RASA3 RASAL1 RASD1 RASD2 RASGRF1 RASGRP2 RASGRP3 RASSF2 RASSF8 RASSF9 RBBP5 RBBP6 RBM15 RBM25 RBM39 RBM45 RBMS1 RBMS2 RBMS3 RC3H1 RCBTB1 RDH11 REL RELN RELT REPS2 RETREG2 REV1 RFC4 RFESD RFTN1 RFWD3 RGCC RGL2 RGMA RGMB RGR RGS12 RGS16 RGS18 RGS3 RGS4 RGS7 RGS9BP RHO RHOBTB1 RHOBTB2 RHOBTB3 RHOQ RHPN1 RIBC1 RIBC2 RICTOR RIMBP2 RIMS1 RIMS3 RIMS4 RIN1 RIN3 RIPK1 RLN3 RNF128 RNF14 RNF157 RNF182 RNF19B RNF223 RNF32 ROBO1 ROBO2 ROBO3 ROCK2 ROR2 RORA RORB RP1L1 RPH3A RPRD2 RPS17 RPS6KA3 RPS6KL1 RRAD RRAGD RRBP1 RSF1 RTN4RL2 RTTN RUNX1T1 RXFP2 RXFP3 RYR2 RYR3 S100A14 S100Z SACK1C SACK1F SACS SAFB2 SALL2 SAMD1 SAMD10 SAMD14 SASH3 SAT1 SAYSD1 SBNO2 SBSPON SC5D SCAI SCARA3 SCG2 SCG5 SCHIP1 SCLT1 SCMH1 SCN1B SCPEP1 SCUBE1 SDC4 SDCBP SEC24D SEMA3B SEMA3E SEMA3F SEMA4B SEMA4C SEMA4G SEMA5A SEMA6A SEMA6D SEMA7A SENP1 SERPINA5 SERPINF1 SERPINH1 SERPINI1 SERTAD2 SESN1 SESN3 SETX SF1 SF3B5 SFI1 SFRP5 SFXN1 SGCB SGK1 SGMS1 SH2B3 SH2D3C SH2D4A SH2D7 SH3BGRL3 SH3BP1 SH3BP2 SH3BP5 SH3GL2 SH3RF3 SHANK2 SHD SHF SHH SHISA6 SHISAL2A SHOX SHROOM4 SIK1 SIK2 SINHCAF SIPA1L1 SIPA1L2 SIX3 SKI SKIC2 SLA2 SLC12A5 SLC13A4 SLC13A5 SLC14A2 SLC15A2 SLC16A3 SLC16A6 SLC16A7 SLC16A9 SLC19A1 SLC1A1 SLC1A3 SLC22A13 SLC22A2 SLC23A3 SLC24A3 SLC24A4 SLC25A1 SLC25A13 SLC25A15 SLC25A22 SLC27A2 SLC2A1 SLC2A13 SLC2A3 SLC35D2 SLC35F1 SLC35F2 SLC35F3 SLC35G1 SLC36A4 SLC37A4 SLC38A12 SLC38A3 SLC38A4 SLC43A3 SLC45A4 SLC4A10 SLC4A2 SLC4A3 SLC5A5 SLC6A1 SLC6A13 SLC6A3 SLC6A8 SLC7A1 SLC8A1 SLC8A3 SLCO5A1 SLF1 SLIT1 SLITRK2 SLITRK3 SLITRK5 SLITRK6 SLTM SLX4 SMAD4 SMAP2 SMARCA2 SMARCA4 SMC3 SMOC2 SMYD4 SNCAIP SNRPA1 SNTA1 SNTG1 SNX8 SORBS1 SORCS2 SORCS3 SORL1 SOSTDC1 SOX10 SOX8 SPARC SPATA20 SPATA22 SPDEF SPECC1 SPEN SPOCK2 SPON1 SPRY2 SPRYD7 SPTBN1 SPTBN4 SRF SRPK1 SRPK2 SRSF1 SRSF11 SRSF2 SRSF6 SRSF7 SSPN SSTR1 SSTR2 SSTR5 ST3GAL4 ST6GALNAC3 ST6GALNAC5 ST8SIA3 ST8SIA4 STAG1 STARD10 STAT1 STAT4 STAU1 STBD1 STEAP2 STEAP4 STIP1 STK17A STK25 STK32C STK35 STMN1 STON2 STOX1 STRA6 STRBP STX11 STX12 STX2 SUCLG2 SUCO SUGCT SULF2 SUPT20H SUSD5 SVEP1 SVIL SYCP1 SYCP2 SYNDIG1 SYNE1 SYNGR3 SYT1 SYT10 SYT12 SYT16 SYT4 SYT6 SYT7 SYT9 SYTL4 TAC3 TACC1 TACR1 TACR3 TAF15 TAF4 TAF4B TAF5 TAFA4 TAGAP TAGLN3 TAL2 TANC2 TAOK3 TAP1 TAP2 TARDBP TASOR TASOR2 TBATA TBC1D10A TBC1D10B TBC1D9 TBR1 TC2N TCF20 TCF4 TCF7L2 TCN2 TDRD6 TEAD1 TECPR1 TEKT4 TEKTL1 TENM1 TENM2 TENM3 TENT4A TERF2 TESK2 TET1 TET2 TEX15 TEX2 TFAP2B TFAP4 TFB2M TFCP2L1 TFPI TFPI2 TFRC TGFBI TGFBR3 TGM1 THBS2 THEMIS2 THOC1 THOC2 THSD4 THSD7B TIAM1 TIAM2 TIMP2 TIMP3 TIMP4 TINAGL1 TJP1 TKT TLE1 TLE5 TLN1 TLN2 TLR3 TLX3 TM7SF2 TM9SF4 TMBIM1 TMC7 TMCC1 TMEFF2 TMEM100 TMEM108 TMEM114 TMEM121 TMEM132C TMEM132E TMEM158 TMEM163 TMEM178B TMEM181 TMEM184C TMEM240 TMEM245 TMEM260 TMEM42 TMEM63C TMEM72 TMEM74 TMOD3 TMPO TMTC1 TMTC2 TMTC4 TNC TNFAIP2 TNFAIP6 TNFRSF4 TNIK TNK2 TNKS TNNI3K TNRC6C TNS1 TNS3 TOB1 TOP2A TOP3A TOX3 TPBG TPD52 TPR TREH TRERF1 TRHR TRIB2 TRIM2 TRIM24 TRIM35 TRIM9 TRMT9B TRPC3 TRPC4 TRPC5 TRPC6 TRPM2 TRPM3 TSC22D1 TSEN34 TSHZ2 TSHZ3 TSPAN11 TSPAN15 TSPAN18 TSPAN3 TTBK1 TTBK2 TTC27 TTC9 TTC9C TTLL9 TUB TUBGCP6 TULP1 TXLNB TXNIP TYK2 TYMP U2AF1 U2SURP UACA UBASH3B UBN2 UBR2 UBTF UBXN2A UCHL1 UCN3 UGT1A6 UHRF1 UNC119 UNC13A UNC13B UNC13C UNC5C UNC5D UNC79 UPF2 UQCRFS1 URGCP USP15 USP31 USP42 USP43 USP54 VAMP4 VANGL1 VASP VCAN VCL VGF VIL1 VIM VIP VMO1 VPS13B VPS37D VSTM2L VTN VWDE WAPL WDFY2 WDFY4 WDPCP WDR25 WDR48 WDR93 WDR97 WHRN WLS WNT16 WNT7A WNT7B WSCD1 XDH XYLT1 YJEFN3 YTHDC1 YTHDF2 YWHAG YWHAQ ZBTB10 ZBTB2 ZBTB38 ZBTB39 ZBTB48 ZBTB7A ZBTB7B ZC3H11A ZC3H3 ZCCHC2 ZCCHC8 ZDBF2 ZDHHC2 ZDHHC22 ZDHHC8 ZFC3H1 ZFHX3 ZFP36 ZFP36L1 ZFP36L2 ZFYVE16 ZFYVE9 ZHX3 ZIC2 ZMIZ1 ZMYM4 ZMYND8 ZNF142 ZNF226 ZNF281 ZNF286A ZNF292 ZNF366 ZNF384 ZNF408 ZNF420 ZNF462 ZNF521 ZNF532 ZNF536 ZNF571 ZNF644 ZNF704 ZNF729 ZNF804B ZNF831 ZRANB2 ZZEF1 ZZZ3
Column: Table_1.XLSX-Table_S6_DEG_brain_gene-Unnamed_6
Caption: potential relationships among phenotypes, and the correlation matrix is shown in Figure 1B and **Supplementary Table S1**  Click here for additional data file

Genes (450): A2ML1 ACIN1 ACSBG2 ACSL1 ACSL5 ADAM11 ADAMTS16 ADAMTS9 ADCY2 AFG1L AGRP AK5 ALDH1L2 ALDH7A1 ALS2 AMER2 ANKLE1 ANKRD13D ANKRD46 ANO1 ANO8 AOX1 APBA1 ARHGAP19 ARHGAP22 ARHGAP26 ARHGAP32 ARHGAP39 ARHGAP45 ARID2 ARPC1B ARRDC3 ASAP1 ASH2L ASIC1 ASPA ASPHD2 ATAD2B ATOSA ATP7A BICD1 BPTF BRWD1 BUB1 C3orf52 CA12 CACHD1 CACNG1 CACNG6 CADPS CALB2 CALM1 CAMK1D CAMK4 CAPN15 CASKIN1 CBARP CCDC47 CCDC6 CCL4 CCL8 CDK15 CDKL1 CELF5 CEP170 CFAP46 CFAP69 CHP1 CHST11 CHSY1 CLDN20 CLDN4 CLUH CNKSR2 CNTNAP4 COL14A1 COL15A1 COXFA4L3 CP CPD CPEB2 CPLX3 CPNE8 CPSF6 CRABP2 CREBZF CRIP2 CRYBB3 CSPG5 CSRNP1 CTBP2 CTDSPL2 CTNND2 CTSH CTSK CXCL12 CYP27A1 CYTH1 DAW1 DDAH2 DDIT4 DDR1 DPH1 DSCAML1 DSP DUSP1 DUSP10 DVL3 DYRK2 EDIL3 EED EEF1A2 EEIG1 EFHC1 EFNA1 EFNA3 EIF4G3 ELL ELOC EPB41L4B EPCAM EPHA3 EPHA4 EPHA8 EPHX2 ESAM ESYT2 FAM124B FAM171A2 FAM184A FAM20C FBLN2 FGD3 FGF13 FJX1 FKBP11 FKBP1A FLVCR2 FREM2 FSCN1 FUCA2 G0S2 GABARAPL1 GABRA2 GABRB1 GABRG2 GALNT18 GARNL3 GAS6 GDF10 GDPD5 GFRA4 GGCT GGH GLA GLG1 GLIPR2 GMEB1 GNAI1 GPC4 GPC6 GPD1 GPR155 GPR37L1 GPR75 GPSM2 GRIN2C GRM1 GSN GTPBP2 HAPLN3 HCN4 HDHD5 HEBP1 HES5 HEY2 HKDC1 HMGCLL1 HMMR HMOX2 HNRNPD HOMER1 HS3ST2 HSPA12A HSPB7 IGDCC3 IGF2BP3 IGFBP7 IKZF1 IL17RE INPP4A IPCEF1 IQCJ ISM2 ITGA5 ITGA9 ITPKC JAK2 JDP2 KCNJ12 KCNK13 KCNMA1 KHDRBS3 KIF14 KLF13 KLF2 KLHL12 KMT2B KRI1 LAMA3 LAMA5 LANCL1 LANCL2 LCOR LGI3 LHFPL7 LIG1 LINGO1 LRP11 LRRC75A LRRTM4 LUM MAG MAN2A1 MAP1A MAP4K3 MAP6 MAP7D2 MCF2L MCM3AP MED26 METTL2A MEX3D MGMT MICAL1 MICU1 MKX MMD MMD2 MRPL17 MSRA MTCL1 MVB12B MYCBP MYLK4 MYO9B MYSM1 N4BP2 NAGA NALF1 NANOS1 NCOA7 NCS1 NDST2 NECAB1 NECAB2 NEFM NEURL1 NHSL2 NKTR NOLC1 NPDC1 NPM1 NPTXR NT5M NUMB NUP107 NUPR1 NWD2 NXPH1 OCLN OLFM2 PAK5 PAXBP1 PBX3 PCMTD2 PDE10A PDGFRB PDK2 PDZD4 PDZRN3 PEA15 PENK PFN2 PGGT1B PGM2 PGM2L1 PHACTR2 PHKG1 PIGO PKDCC PKN2 PLA2G15 PLAT PLCG2 PLPP3 PLPPR3 PLPPR4 PLPPR5 PLS1 POR PPFIA2 PPFIBP1 PPM1H PPME1 PPP1R1B PPP2R2B PRDM15 PRKAA2 PRKD2 PRLHR PRODH PRRX1 PSD3 PTK2 PTPRR PXDN PXYLP1 PYGM PYROXD2 RAB11FIP1 RAB37 RAB3B RALA RAPGEFL1 RASGRF1 RASSF8 RBBP5 RBFOX3 REPS2 RETREG2 RGCC RGS6 RGS7 RNF128 ROBO2 RPS6KA6 RRAD RRBP1 RTN4RL2 SAFB2 SAMD10 SAYSD1 SBSPON SCG5 SCN2B SCRT2 SDK2 SEMA4G SESN3 SF1 SF3B4 SFSWAP SGCB SGCE SGSM2 SH3BP5L SHANK3 SIK1 SINHCAF SLC16A10 SLC16A6 SLC22A13 SLC24A4 SLC25A22 SLC25A28 SLC25A39 SLC35G2 SLC36A4 SLC44A2 SLC7A10 SLITRK3 SLTM SMARCAL1 SMC5 SMDT1 SNTA1 SNX8 SORCS2 SPC24 SPOCK2 SRSF6 ST8SIA3 STBD1 STK32B SUGCT SULT2B1 SUSD5 SV2B SYNGAP1 SYT2 TAF1 TAF5 TBATA TBC1D8B TCF4 TCF7L2 TESK2 TFPI2 TGFBI TGFBR2 THOC2 THSD7B TIMP2 TIMP3 TMEM100 TMEM151B TMEM178B TMEM179 TMEM181 TMEM184C TMEM260 TMEM79 TNC TNRC6C TPBG TRIM33 TRIM39 TRPC3 TSPAN3 TSPAN7 TTC14 TTC9C TTK TTYH2 TUBB4B UBN2 UNC5D UPF2 USP15 USP2 USP43 VCL VMO1 WAPL WDR91 XBP1 XYLT1 ZBTB10 ZBTB18 ZBTB24 ZBTB8A ZDHHC23 ZEB1 ZFYVE16 ZNF207 ZNF385B ZNF408 ZNF710 ZNFX1
Column: Table_1.XLSX-Table_S17_DGE_DMP-Unnamed_5
Caption: potential relationships among phenotypes, and the correlation matrix is shown in Figure 1B and **Supplementary Table S1**  Click here for additional data file

Genes (123): AIRE AR ARID3A ATF1 BCL11A BCL3 BCL6 BRCA1 BRD2 BRD3 BRD4 BRD7 BTAF1 CAMTA2 CDK8 CDK9 CEBPD CEBPG CENPA CHD7 CREB1 DBP DDX5 DUX4 E2F7 EGR1 EP300 ERG ESR1 ESRRA ETV4 FOXA1 FOXD3 FOXJ1 FOXJ2 FOXJ3 FOXK1 FOXM1 FOXO1 FOXO3 FOXP1 FUBP1 GATA1 GATA2 GATA3 GATA6 HBP1 HDAC2 HIF1A HOXA13 HOXA6 HOXB7 HOXB8 IRF1 IRF3 KDM1A KDM5B KLF1 KLF4 MAX MBD3 MED1 MEF2A MEF2C MYB MYC MYEF2 NANOG NCOR1 NFATC1 NFIL3 NKX2-2 NR2C2 NSD2 ONECUT2 PAX5 PAX6 POLR3A POU1F1 POU3F2 POU3F3 POU5F1 PPARG PRAME PRDM1 RFX1 RFX2 RNF2 RXRA SETDB1 SIN3A SOX10 SOX17 SOX2 SP2 SPI1 SRC SRF STAT1 STAT2 STAT3 STAT5A SUZ12 TBL1XR1 TBP TBX5 TCF12 TCF3 TEF TF TFAP4 TFE3 TP53 TRIM24 TRIM28 TRIM63 VDR ZBTB17 ZFHX3 ZNF143 ZNF250 ZNF384 ZNF92
Column: Table_1.XLSX-Table_S18_TFBS_prediction-Table_S18_Transcriptional_factor_binding_site_TFBS_prediction_in_promoters_of_selected_genes_from_integrated_analyses
Caption: potential relationships among phenotypes, and the correlation matrix is shown in Figure 1B and **Supplementary Table S1**  Click here for additional data file

Genes (5): ACSL1 ACSL5 AGRP CTBP2 GLA
Column: Table_1.XLSX-Table_S18_TFBS_prediction-Unnamed_10
Caption: potential relationships among phenotypes, and the correlation matrix is shown in Figure 1B and **Supplementary Table S1**  Click here for additional data file

Paper: PMC6428711
